Paper: PMC8225214
Source: Rummagene, which extracts columns of genes from supplementary tables. Genes are given as human symbols even where the study used another organism, and not in the table's order.

Column: biomedicines-09-00597.nxml--Target_mRNA
Caption: of CCL11 (Eotaxin-1), a chemokine implicated in eosinophil recruitment [60], was up-regulated by Onco-P20 (**Table 3**)  Semi-quantitative analysis of multiple cytokines secreted by Onco-P20-treated fibroblasts after 2 weeks of continuous treatment. Data represent x-fold increase or decrease with respect to untreated cells. Results are the mean ± SD of four different experiments performed with fibroblasts isolated from independent donors. * p < 0.05 and ** p < 0.001(x-Fold Change)CCL11CCL24GCSFGMCSFINGγIL1αIL1βIL2IL3IL4IL6IL7IL8IL10IL11IL12p40IL12p70IL13CCL1TIMP-2
Genes (14): CCL1 CCL11 CCL24 CSF2 CSF3 CXCL8 IL10 IL11 IL13 IL2 IL3 IL4 IL6 IL7
